Paper: PMC11508515
Gene lists read by software from the paper's tables and supplementary files (Rummagene). Names were converted to human gene symbols, whatever the organism studied; row order is not kept.

Column: jfb-15-00302.nxml-Table_2-Unnamed_0
Genes (63): AGT, ANG, ANGPTL3, APOA1, APOB, APOD, APOE, CD14, CDH1, CDH5, CHAD, CLEC3B, COL18A1, COL1A2, COL3A1, COL6A1, COL6A3, COMP, CRP, CRTAC1, ECM1, EFEMP1, FBLN1, FGA, FMOD, FN1, GP1BA, GP5, HABP2, HGFAC, ID1, IGF2, IGFALS, IGFBP3, IGFBP5, IGFBP6, IGFBP7, KRTDAP, LGALS1, LGALS3BP, LTBP1, LTF, LUM, MMP2, MMP9, MPO, MST1, OGN, PCOLCE, PF4, POSTN, PPBP, PRG4, SERPINF1, SPARC, SPP2, TGFB1, TGFBI, TNXB, VCAM1, VCL, VTN, VWF
